Paper: PMC11832023
Source: Rummagene, which extracts columns of genes from supplementary tables. Genes are given as human symbols even where the study used another organism, and not in the table's order.

Column: mmc1.docx-0-Gene
Genes (7): BAX, CASP3, CCR7, CDC42, HSPA1A, MMP9, TLR7

Column: mmc2.xlsx-T2-60dvsT1-60d-Symbol
Genes (24): AFAP1L2, CDA, EEF1A1, EEF1A2, F8, GNAI3, HBA1, HELZ2, HSPA8, IL1R2, LTB4R, MFAP4, MT-CO3, MT-ND2, MT-ND5, PSMA3, PTGS2, SELE, SLC38A4, STEAP4, SYTL3, TIMP2, TP53I3, TP53INP1
